Source: Rummagene, which extracts columns of genes from supplementary tables. Genes are given as human symbols even where the study used another organism, and not in the table's order.

Genes (5): RPS21, RPS19, RPS24, RPS23, RPS20
Column: ao4c06171_si_001.pdf-1-S18

Paper: PMC11656359
